Paper: PMC5295789
Source: Rummagene, which extracts columns of genes from supplementary tables. Genes are given as human symbols even where the study used another organism, and not in the table's order.

Column: ccid-10-035.nxml--Gene_code
Caption: 1.03, FBN2: 1.00, ITGB1: 1.15, PXN: 1.66 and ACTA2: 0.99. Results are presented in **Table 1**  Impact of the combination RAL, delta-TC and GGO on the gene expression of irradiated fibroblastsElastic fiber formationLOXL2FBLN1FBLN5FBN2ECM–receptor interactionITGB1PXNCytoskeletonACTA2
Genes (7): FBN2, ACTA2, ITGB1, LOXL2, FBLN5, FBLN1, PXN
